Source: Rummagene, which extracts columns of genes from supplementary tables. Genes are given as human symbols even where the study used another organism, and not in the table's order.

Genes (1262): AADACL3, AADACL4, ABAT, ABCA1, ABCA5, ABCB9, ABCC11, ABCC5, ABCG2, ABHD1, ABHD10, ABHD12, ABHD4, ABHD5, ABTB1, ACAD10, ACAD11, ACAD8, ACAD9, ACADSB, ACAT1, ACE2, ACER3, ACKR4, ACO1, ACOT2, ACOT7, ACOX2, ACP3, ACP6, ACSBG1, ACSF2, ACSL1, ACSL3, ACSM1, ACSS2, ACSS3, ACVR2A, ACVR2B, ACY1, ACYP2, ADAM15, ADAMTS19, ADAMTSL3, ADGB, ADGRA3, ADGRG1, ADGRG6, ADGRL1, ADH6, ADHFE1, ADIG, ADIPOR2, ADIRF, ADNP2, ADORA1, ADSS1, AFTPH, AGRN, AGTPBP1, AGTR1, AHNAK2, AK4, AKAP12, AKAP7, AKAP8L, AKR1C3, AKR7A2, ALCAM, ALDH1A1, ALDH1L2, ALDH2, ALDH3A2, ALMS1, ALOX12B, ALOX5AP, ALOXE3, AMACR, AMIGO2, AMOT, ANAPC2, ANGPT4, ANGPTL1, ANGPTL4, ANGPTL5, ANK3, ANKH, ANKRD35, ANKRD65, ANO3, ANXA9, AOX1, AP1AR, APLF, APOA1, APOD, APOE, APPL2, APTX, AQP9, ARHGAP10, ARHGAP24, ARHGAP32, ARHGAP6, ARHGEF19, ARHGEF28, ARL4A, ARL6, ARMC12, ARRDC2, ARSB, ARSL, AS3MT, ASAH1, ASAP1, ASB11, ASB2, ASCC1, ASH1L, ASPH, ATG13, ATG14, ATOSA, ATP13A4, ATP13A5, ATP1A2, ATP2B2, ATP4A, ATP6V0A4, ATP6V1B1, ATP6V1C2, ATXN3, AUH, AVL9, AXDND1, B3GALT2, B3GALT4, B4GALT6, BAZ2B, BBOX1, BCAT2, BCHE, BCKDHB, BCL11B, BCL6, BCL7A, BCO2, BEND5, BEX2, BFSP1, BHLHE41, BLTP1, BMAL1, BMP4, BNIP3L, BOC, BRD3, BSCL2, BTBD3, BTC, C1QTNF7, C2CD2, C2CD3, C4A, CA13, CA5B, CA6, CABIN1, CACNA1D, CALB1, CALCB, CALCOCO1, CALCOCO2, CALHM4, CALY, CAMTA1, CAPN5, CARD14, CASD1, CASZ1, CAT, CATSPERG, CAV1, CAVIN4, CBLIF, CBLN2, CBS, CCDC120, CCDC190, CCDC191, CCDC30, CCDC57, CCDC66, CCDC85A, CCL24, CCL26, CCL27, CCN5, CCND3, CCSER1, CD300LG, CD36, CD55, CDCA7L, CDH4, CDK18, CDK3, CDKL2, CDKL5, CDR2, CEACAM1, CELF4, CENATAC, CEP112, CEP126, CEP128, CEP290, CEP85L, CERS2, CERS4, CERS5, CES3, CES4A, CFAP69, CGN, CGNL1, CHD1L, CHD6, CHODL, CHRDL1, CHRNE, CHST1, CIART, CIDEA, CIRBP, CIRSR, CITED2, CKM, CLDN1, CLDN10, CLDN3, CLDN8, CLIP4, CLMN, CLMP, CLPX, CLSTN3, CLYBL, CNKSR2, CNST, CNTFR, COCH, COP1, COQ8A, COX4I2, CPA4, CPE, CPEB1, CPEB3, CPM, CPQ, CPVL, CRACD, CRCT1, CREB5, CREBRF, CREG1, CRISP3, CRISPLD1, CRNN, CROT, CRPPA, CRTAC1, CSNK1G1, CSNK2A2, CSPP1, CST6, CTSF, CTTNBP2, CX3CL1, CXCL9, CYB5R3, CYP11A1, CYP17A1, CYP27A1, CYP27C1, CYP2B6, CYP2U1, CYP4F2, CYP8B1, CYSRT1, DACH1, DAPL1, DAPP1, DBP, DBT, DCAF15, DDAH2, DDHD1, DDRGK1, DECR1, DEPP1, DES, DESI1, DGAT2L6, DHRS12, DHRS3, DHRS7B, DIPK1B, DIPK2A, DIRAS3, DKK2, DLK2, DLX5, DMAC2L, DMKN, DMTF1, DNAI7, DNAJA4, DNAJC12, DNAJC6, DNASE1, DNASE1L2, DOCK11, DOP1B, DPY19L4, DRC1, DSG2, DST, DTX2, DUSP28, DYNC1I1, DYNLRB2, DYRK1B, DZIP1L, E4F1, ECH1, ECHDC1, ECHDC2, ECHS1, ECI2, EDN1, EEPD1, EFCAB7, EFEMP1, EFHD1, EFNA5, EFS, EGLN3, EHHADH, EIF4E3, ELF5, ELOVL3, ELOVL4, ELOVL7, EMB, EMC9, EMP2, ENDOU, ENGASE, ENKD1, ENO4, ENOSF1, ENPP1, ENPP3, ENPP4, ENTREP1, EPB41L3, EPB41L4B, EPCAM, EPG5, EPHX1, EPHX2, EPHX3, EPS8L1, EPS8L3, ERCC6, ERMARD, ERMP1, ETFRF1, ETNPPL, ETV5, EVC2, EXPH5, EYA1, EZH1, F3, FA2H, FAABTP, FAAH, FABP9, FADS6, FAH, FAIM, FAM13A, FAM149A, FAM167A, FAM180B, FAM181B, FAM228B, FAM234A, FAM234B, FANK1, FAR2, FASN, FBP1, FBP2, FBXL20, FBXL3, FBXO2, FBXO25, FBXO32, FBXO44, FCGRT, FCHO1, FDX1, FGF13, FGF18, FGF21, FGF22, FGFBP1, FGFR1, FGL1, FHL1, FHOD3, FITM2, FKBP15, FKBP5, FMN1, FMO2, FMO3, FMO5, FNDC4, FOXO1, FOXP2, FRMD3, FRMPD1, FRY, FSD1L, FST, FUT6, FUZ, FXYD1, FYB2, FYCO1, GABARAPL1, GABARAPL2, GABRP, GAL3ST1, GALNT15, GAN, GAS6, GATA3, GATD3, GATM, GCDH, GCNT1, GCNT4, GDAP1, GDPD3, GFRA1, GFRA3, GFRA4, GGACT, GGH, GGT6, GHR, GIGYF1, GINM1, GJB1, GJB3, GJB4, GK5, GLI3, GLT8D2, GLUL, GLYATL2, GNAL, GNAO1, GNG4, GPAM, GPC4, GPD1, GPD1L, GPLD1, GPM6A, GPNMB, GPR155, GPR173, GPR37, GPRC5D, GPRIN2, GRAMD1C, GRB14, GRB7, GSDMA, GSN, GSTT2, GUCY1A1, HACD2, HACD3, HACL1, HADH, HAL, HAND2, HBP1, HDAC10, HDAC11, HEATR5B, HECTD4, HEPHL1, HES2, HEY1, HINT2, HIRIP3, HLF, HMGCS2, HNMT, HOPX, HOXC13, HOXC8, HOXD11, HP, HSD17B12, HSD17B13, HSD3B1, HSPA1L, HSPB6, HSPB7, HYI, ICE2, ID2, ID4, IDE, IDH1, IDNK, IFT56, IFT81, IGFBP1, IGIP, IKZF2, IL1R2, IL20RA, IL20RB, IL37, IL38, INHBB, INO80D, INPP5K, IP6K2, IQCB1, IQCE, IQCK, IRAK1BP1, IRAK2, IRX1, IRX4, IRX5, IRX6, ISM1, ISOC1, ITGA7, ITIH5, ITPKB, ITPR1, ITPR2, ITPRID2, IZUMO4, JADE2, JAG2, JAKMIP3, JMY, JPH1, JPH4, KANK2, KANK4, KAT6A, KAT8, KAZALD1, KCNK2, KCNK7, KCNMB1, KCNMB4, KCTD4, KCTD6, KDM3B, KDM7A, KDSR, KERA, KIAA0408, KIF21A, KIFC3, KIT, KLF11, KLF15, KLHDC3, KLHL22, KLHL24, KLHL26, KLHL29, KLK14, KLK5, KMT2C, KMT5B, KRT15, KRT18, KRT19, KRT2, KRT23, KRT26, KRT27, KRT28, KRT31, KRT32, KRT33A, KRT34, KRT35, KRT40, KRT7, KRT72, KRT73, KRT75, KRT78, KRT79, KRT8, KRT80, KRT81, KRT82, KRT84, KRT86, KRTAP1-1, KRTAP10-8, KRTAP12-2, KRTAP3-1, KRTAP3-3, KRTAP4-7, KRTAP9-1, LAMA2, LAMB2, LARGE2, LCN2, LDAH, LDOC1, LFNG, LGALS3, LGI1, LGR4, LHFPL5, LHX2, LIFR, LIN7B, LIPH, LIPK, LIPM, LIPN, LIX1, LMBRD2, LNPEP, LNX1, LONRF1, LONRF3, LPAR2, LRAT, LRIG3, LRRC17, LRRC24, LRRIQ1, LRRN2, LRRN4CL, LTF, LY6G5B, LY6G6D, LY75, LYPD5, LYSMD2, LYST, LZTS2, MAB21L4, MACROD1, MACROH2A2, MAFF, MAOB, MAP1B, MAP1LC3A, MAP3K14, MAPRE3, MARVELD3, MAT1A, MATN2, MBOAT2, MBOAT7, MBP, MBTD1, MBTPS2, MCCC1, MCEE, MCF2L, MCFD2, MCRIP2, MCTP1, ME1, MECP2, MEOX2, METTL27, MFAP4, MFAP5, MGLL, MGST1, MGST2, MIA, MIMS2, MINDY1, MITF, MKS1, MLF1, MLLT3, MLPH, MLXIP, MLYCD, MMP7, MMUT, MOB3B, MOGAT2, MOGAT3, MOSPD1, MOSPD2, MOXD1, MPIG6B, MPPED2, MPZ, MSRA, MSRB2, MT4, MTHFR, MTOR, MTUS1, MTUS2, MUC15, MUCL1, MUSTN1, MYCL, MYCN, MYH11, MYO9A, MYOC, MYOM1, MYOZ1, MYZAP, N4BP2L1, N4BP3, NAA16, NAALADL2, NAB2, NAMPT, NCKAP5, NDNF, NDRG4, NECAB3, NEK1, NEK3, NEK7, NEUROD2, NFAT5, NFATC1, NFE2L3, NFIA, NFIB, NFIX, NGEF, NIBAN1, NKAPL, NKD1, NME4, NOS1AP, NOVA1, NOXA1, NPNT, NPR1, NPR3, NPY1R, NPY5R, NR1D1, NR3C1, NRG4, NRGN, NT5E, NTRK2, NTRK3, NUDT12, NUDT6, NUPR1, NUPR2, NXPE3, OCLN, ODAD4, OFD1, OGN, ORMDL3, OS9, OSBPL1A, OSR1, OSR2, OTOP1, OTOR, OTULINL, OTX1, OXR1, PACSIN1, PADI3, PAIP2B, PAK3, PALD1, PAQR3, PARD3B, PATZ1, PCCA, PCCB, PCDHAC2, PCK2, PCNT, PCNX4, PCOLCE2, PCP4, PDCD7, PDE1A, PDE5A, PDK2, PDK3, PDK4, PDLIM2, PDZD2, PDZK1, PDZRN3, PEG3, PENK, PER1, PER2, PEX16, PEX3, PEX5, PGM5, PGRMC2, PHGR1, PHTF1, PHYHD1, PHYKPL, PIERCE2, PIGL, PIGP, PIGR, PIGS, PIGV, PIGZ, PIK3C2G, PIK3IP1, PIK3R1, PIKFYVE, PKIB, PLA2G4B, PLA2G6, PLA2G7, PLA2R1, PLBD1, PLCB4, PLCE1, PLEKHA6, PLEKHF1, PLIN2, PLLP, PLN, PLP1, PLPP6, PLSCR4, PLXDC1, PLXDC2, PMM1, PNLDC1, PNPLA2, POF1B, POLR3GL, PON3, POPDC3, POR, POSTN, POU3F1, PPARG, PPFIA3, PPIP5K1, PPM1D, PPM1K, PPP1R1B, PPP1R36, PPT2, PRDM8, PRLR, PROCA1, PRODH, PRPF40B, PRR15, PRR15L, PRRT1, PRSS8, PRUNE2, PSAPL1, PSPH, PTCH1, PTDSS1, PTER, PTGS1, PTH1R, PTPRU, PWWP2A, PXMP4, PYGB, QPCT, QRFPR, RAB30, RABEP2, RADIL, RALGAPA2, RALGPS1, RAMP1, RASD1, RASEF, RASGEF1B, RASSF9, RBL2, RBM24, RBM47, RBM48, RBPMS2, RDH16, REEP5, REEP6, RETREG1, RETREG2, REV3L, RFTN2, RHBDD1, RHBDD2, RHBG, RHPN2, RIC3, RIN2, RMDN3, RNASE4, RNF128, RNF146, RNF150, RNF157, RNF169, RNF180, RNF43, ROBO2, RORA, RORC, RPIA, RPRD2, RPS6KA5, RRAGB, RSBN1, RSPO1, RUNDC3B, RXRA, RXRG, S100A13, S100A3, S100A7, SACK1D, SALL2, SARDH, SASH1, SATB1, SCARB1, SCGB2A2, SCN4B, SCRN3, SCUBE2, SDCBP2, SDR16C5, SDR9C7, SEC14L4, SEC14L6, SECISBP2L, SELENOP, SENP1, SENP2, SEPTIN4, SERPINA1, SERPINA12, SERPINB10, SERPINB7, SESN1, SETBP1, SETMAR, SFI1, SFMBT1, SFRP5, SFXN5, SGK2, SGPL1, SGPP1, SH3BGR, SHISA2, SHLD2, SHPK, SIN3A, SIRT3, SLC10A5, SLC12A7, SLC15A1, SLC16A11, SLC16A13, SLC16A14, SLC16A7, SLC19A3, SLC22A17, SLC22A31, SLC22A5, SLC25A20, SLC25A32, SLC25A33, SLC25A34, SLC26A7, SLC27A4, SLC29A1, SLC30A3, SLC31A2, SLC34A2, SLC35D3, SLC35F3, SLC36A2, SLC37A2, SLC37A4, SLC38A3, SLC39A2, SLC39A6, SLC40A1, SLC45A4, SLC46A1, SLC46A2, SLC60A1, SLC6A1, SLC6A15, SLC6A2, SLC6A20, SLC6A4, SLC7A8, SLC9A2, SLC9A9, SLCO2B1, SLCO3A1, SMAD9, SMARCA2, SMARCD1, SMARCD3, SMIM19, SMIM5, SMOC1, SMPD1, SMPD2, SMPD3, SNAI3, SNX29, SOAT1, SORBS2, SORBS3, SORL1, SOX10, SOX5, SP140L, SPATA7, SPEF2, SPIDR, SPINK5, SPINK6, SPINK7, SPINT2, SPP1, SPR, SPRY1, SPRY2, SPSB2, SPSB3, SPTLC3, SRCIN1, SREBF1, SRGAP3, SRM, SSPN, ST3GAL5, ST3GAL6, ST7L, ST8SIA1, STAB2, STARD5, STAU2, STK36, STMN2, STOX2, STRIP2, STS, STX19, STXBP5L, SULT1C4, SULT4A1, SUN2, SUSD2, SUSD4, SYBU, SYNE2, SYNM, SYT1, TAB2, TAF1C, TANC1, TARS3, TATDN1, TAX1BP1, TBC1D32, TCAIM, TCEA2, TCF12, TCHHL1, TCP11L2, TCTA, TCTN2, TDO2, TELO2, TENM1, TENM4, TET1, TEX264, TFAP2B, TFEB, TGFBR3, TGM5, THEM5, THNSL2, THRA, THRSP, THYN1, TIMP3, TIMP4, TIPE1, TLCD1, TLCD5, TLE2, TLN2, TLR3, TLR5, TMBIM6, TMCC3, TMEFF2, TMEM102, TMEM107, TMEM117, TMEM164, TMEM229B, TMEM268, TMEM278, TMEM42, TMEM43, TMEM86A, TMOD1, TMOD2, TMT1A, TMTC1, TMUB2, TNS1, TP53I13, TPP2, TPPP, TPRG1, TRABD, TRIM2, TRIM24, TRIM63, TRIM65, TRMT9B, TRPV6, TSACC, TSC22D3, TSGA10, TSHZ1, TSHZ2, TSKU, TSPAN4, TSPYL4, TTC38, TTC39B, TTC7A, TTLL10, TUBA8, TUFT1, TULP2, TXNIP, TYRO3, UBE2T, UBN2, UBXN7, UNC13D, UNC93B1, URAD, USP2, USP20, USP28, USP30, USP53, UST, UTRN, UVRAG, VAMP2, VEGFD, VIPR1, VIPR2, VPS13D, VPS37D, VPS9D1, VRK3, VTCN1, WASF3, WDFY3, WFDC2, WIF1, XG, XPC, ZAR1L, ZBTB16, ZBTB4, ZBTB41, ZC3H6, ZDHHC1, ZDHHC9, ZFP36L2, ZFP57, ZFP62, ZFPM2, ZKSCAN8, ZMIZ2, ZNF140, ZNF226, ZNF283, ZNF287, ZNF318, ZNF345, ZNF362, ZNF366, ZNF395, ZNF438, ZNF548, ZNF608, ZNF609, ZNF613, ZNF652, ZNF667, ZNF70, ZNF8, ZNF853, ZNRF3, ZPBP, ZRANB1
Column: 41598_2022_17111_MOESM1_ESM.xlsx-DOWN_M4_1-symbol
Caption: that good quality libraries with an average size of 7.7 million reads (S2 = **1**)  Supplementary Information 1

Genes (512): A2ML1, ABRACL, ABTB3, ACAT2, ACOT8, ACTB, ACTG1, ACTN1, ACTR3, AHCYL2, AK1, AK2, AKR1B1, ALG3, ANKRD22, ANKRD9, ANLN, ANXA1, ANXA3, APLNR, AREG, ARF3, ARG1, ARG2, ARID3A, ARL8B, ARPC4, ARPP19, ARRB1, ASS1, AURKA, AURKB, AVIL, B3GALNT2, B3GNT8, B4GALT5, BACE2, BAG3, BAIAP2L1, BAK1, BCAM, BCL2A1, BCL2L11, BCL3, BDKRB2, BIN1, BLOC1S2, BMP7, BNC1, BPNT2, BRINP1, BRMS1, C1GALT1, C1QTNF6, C2CD2L, CALM2, CALM3, CAPG, CAPN1, CARHSP1, CCDC141, CCDC167, CCL11, CCL20, CCL21, CCNA2, CCNB1, CCNB2, CD47, CDA, CDC34, CDC42EP3, CDCA2, CDCA3, CDCP1, CDH3, CDK1, CDK17, CDV3, CEMIP2, CENPA, CENPE, CENPK, CENPN, CENPW, CEP19, CEP55, CEP78, CFL1, CHI3L1, CISD2, CITED4, CKAP2L, CKMT1A, CLCA2, CLCF1, CNN2, CNN3, COL27A1, COMTD1, CORO1A, COTL1, CPEB2, CPXM2, CRABP1, CRYL1, CSE1L, CSRP2, CSTB, CTH, CTHRC1, CTSA, CWH43, CXCL2, CXCL3, CXCL8, CYB5B, CYCS, CYP27B1, CYP3A4, CYP51A1, DACT2, DCBLD1, DCBLD2, DDX39A, DENND2C, DFFA, DIAPH3, DLGAP5, DNAJB1, DNAJB6, DNAJC15, DNASE1L1, DSC2, DSG3, DYNLL1, DYRK3, ECT2, EHBP1L1, EHD1, EIF2AK2, EIF4E, EIF5A, EIF6, ELF3, ELL2, ELOVL5, ENAH, ENO1, EPHA2, EREG, ERO1A, ESM1, ETF1, ETHE1, EZH2, FABP3, FABP4, FAM111B, FAM162A, FAM20B, FAM32A, FAM89A, FANCD2, FBLIM1, FDFT1, FDPS, FHL3, FKBP10, FMNL2, FNDC1, FOS, FOSL1, FOXF1, FSCN1, G3BP1, GAL, GAPDH, GARS1, GBE1, GCH1, GFRA2, GGCT, GJA1, GJB2, GJB6, GLO1, GNA12, GNA15, GNG12, GNG5, GOLT1B, GOT2, GPC1, GPR15LG, GPR65, GPRC5A, GPSM2, GPT2, GPX1, GRB2, GRN, GSPT1, GSTP1, GUSB, H2AZ1, HBEGF, HDAC1, HELLS, HIF1A, HIKESHI, HK2, HMGCS1, HMOX2, HPRT1, HS3ST1, HSD17B2, HSPA4L, HSPA5, HSPA8, HSPH1, HYCC1, IDI1, IER3, IGFBP2, IL18, IL1A, IL1B, IL1RN, IMPDH1, INPP1, ISG20, ITGB6, IVL, JPT1, JUNB, KIF11, KIF20A, KIFC1, KLC1, KLF5, KLHL40, KLK10, KPNA2, KRT14, KRT17, KRT5, KRT6A, KRT6B, LAD1, LDLR, LIMA1, LLGL1, LMNA, LMTK3, LNX2, LRP12, LRRC8A, LSM12, LXN, LYPLA1, LYZL1, MANF, MAP4K4, MAP7D1, MAPK14, MAPK6, MAPKAPK3, MAPRE1, MARCKS, MARCKSL1, MCM4, MCM5, MCUB, MDFI, MICALL1, MID1, MIS18BP1, MKRN1, MMP12, MMP28, MMP3, MMP9, MND1, MOB1A, MOCOS, MOV10, MPZL2, MRC2, MRPL55, MRPS12, MRPS17, MSN, MST1R, MTFR2, MTHFD1L, MVD, MVK, MVP, MYBL2, MYH9, MYL6B, MYO1B, MYO5A, NDRG1, NECTIN1, NHERF1, NME2, NOCT, NOL6, NQO2, NSDHL, NT5DC2, NUCB2, NUDT21, NUDT5, NUF2, NUP50, NUP93, NXT1, OPTN, ORAI2, OSTN, OTUB1, OVOL2, P2RX5, P2RY2, P3H4, P4HB, PBK, PBX3, PCLAF, PDLIM5, PFKP, PFN1, PGAM1, PGF, PGK1, PGM3, PHLDA1, PHLDA2, PI3, PITX1, PKM, PKP1, PLA2G4A, PLAU, PLAUR, PLD1, PLEKHA4, PLIN3, PLK1, PLK2, PLPP2, PLVAP, PMVK, POLR1D, POLR3G, POLRMT, PPA1, PPARD, PPIC, PPIF, PPP2R1B, PPP2R2B, PRC1, PRKAR1A, PRSS12, PRSS23, PRUNE1, PRXL2A, PSAT1, PSMG2, PSTPIP2, PTGFRN, PTGS2, PTHLH, PTTG1, PVR, RAB10, RACGAP1, RAP1GDS1, RAP2B, RARRES1, REXO2, RGS4, RHCG, RHOQ, RND1, RNF122, RNF19B, RNH1, RPL22L1, RPS6KA4, RRAS2, RRM2, RTN2, RTN4RL2, S100A11, S100A12, S100A14, S100A16, S100A2, S100A8, S100A9, SAMD9, SAR1A, SAR1B, SAT1, SCD, SCLY, SCN1B, SDC4, SDF2L1, SEPTIN10, SERF1A, SERP1, SERPINB1, SERPINB4, SFN, SGK1, SH2D2A, SIPA1L2, SKA1, SKA3, SLC16A1, SLC17A7, SLC1A4, SLC2A1, SLC35F6, SLC43A3, SLC66A2, SLC6A8, SLC7A5, SLCO4A1, SMAGP, SMIM8, SMTNL2, SMYD2, SNAP29, SPC24, SPDL1, SQLE, SQOR, SRGAP1, SRI, SRSF3, STAC, STAP2, STEAP1, STIL, STMN4, SURF6, TAF13, TAGLN2, TBC1D30, TBC1D7, TCAF2, TCN1, TENM2, TFRC, TGM3, THBS4, TIMM22, TK1, TM4SF18, TM4SF5, TMEM171, TMEM40, TMEM45B, TMEM79, TMOD3, TMPRSS4, TMSB10, TMX3, TNFAIP3, TNFRSF10D, TNFRSF12A, TPI1, TPM4, TPMT, TRAF5, TRAPPC2, TRPV3, TSC22D1, TSC22D2, TTR, TTYH2, TUBA1C, TUBB, TUBB2A, TUBB3, TXN, TXNDC17, UBAP1, UBE2G2, UBE2N, UBE2S, UBE2V2, UBFD1, UGP2, UPP1, VLDLR, VSNL1, WDR77, WNT10A, WNT5B, WWTR1, YWHAQ, YWHAZ, ZNF207, ZNF706
Column: 41598_2022_17111_MOESM4_ESM.xlsx-UP_overlapacuteandchronic_M1-symbol; 41598_2022_17111_MOESM4_ESM.xlsx-UP_overlapacuteandchronic_M2-symbol; 41598_2022_17111_MOESM4_ESM.xlsx-UP_overlapacuteandchronic_M3-symbol; 41598_2022_17111_MOESM4_ESM.xlsx-UP_overlapacuteandchronic_M4-symbol
Caption: overlapping DEGs for both the acute (M1 and M2) and chronic stages (M3 and M**4**)  Supplementary Information 4

Genes (703): AADACL3, AASS, ABCA1, ABCA5, ABCG2, ABHD1, ABHD5, ABR, ABTB1, ACAD8, ACAD9, ACAT1, ACE2, ACER3, ACKR4, ACOT2, ACOT7, ACOX2, ACSBG1, ACSL1, ACSL3, ACSM1, ACSS2, ACSS3, ACVR2B, ACYP2, ADAMTS19, ADCY2, ADGRA3, ADGRD1, ADGRG1, ADGRG6, ADH6, ADHFE1, ADIG, ADIRF, ADORA1, ADSS1, AFF1, AGMO, AGTR1, AK4, AKAP12, AKAP7, AKR1C3, ALCAM, ALDH1A1, ALDH2, ALDH3A2, AMACR, AMIGO2, AMOT, ANGPT4, ANGPTL5, ANKH, AOX1, APOD, APOE, ARHGAP6, ARMC12, ARRDC3, ARSB, AS3MT, ASAH1, ASPH, ATG14, ATP13A4, ATP13A5, ATP1A2, ATP6V1B1, AXDND1, B3GALT2, B3GALT4, B4GALT6, BAMBI, BBOX1, BCAT2, BCL6, BCL7A, BEND5, BEX2, BHLHE41, BMAL1, BMP4, BOC, BTC, C1QTNF7, C2CD2, C4A, CA5B, CALB1, CALCB, CALCOCO2, CALHM4, CAMTA1, CAT, CATSPERG, CAV1, CAVIN4, CCDC30, CCDC57, CCL26, CCN5, CCND3, CD300LG, CD36, CD55, CDK18, CDK3, CDKL2, CEACAM1, CEP112, CEP126, CERS2, CERS4, CERS5, CES3, CES4A, CFH, CGN, CGNL1, CHD1L, CHD6, CHODL, CHRDL1, CHST1, CIART, CIDEA, CIRSR, CITED2, CLDN10, CLDN3, CLDN8, CLMN, CLMP, CLSTN3, CNN1, CNTFR, COCH, COL6A2, COQ8A, CPA4, CPE, CPEB1, CPEB3, CPVL, CR2, CRACD, CREB5, CREBRF, CREG1, CRISPLD1, CRNN, CROT, CRTAC1, CSNK2A2, CSPP1, CST6, CTTNBP2, CXCL12, CYB5R3, CYP11A1, CYP17A1, CYP27C1, CYP2B6, CYP8B1, DAPL1, DBP, DDAH2, DDHD1, DECR1, DEPP1, DES, DGAT2L6, DHRS12, DHRS3, DIPK1B, DNAI7, DNAJC12, DSG2, DST, DYNC1I1, ECH1, ECHDC1, ECHS1, ECI2, EFHD1, EFNA5, EHHADH, ELF5, ELOVL3, EMB, EMC9, ENPP1, ENPP3, ENPP4, ENTREP1, EPB41L3, EPCAM, EPHB1, EPHX2, EPS8L3, ETNPPL, ETV5, EZH1, F3, FA2H, FABP9, FAIM, FAM13A, FAM167A, FAM180B, FAM181B, FAM234A, FAM234B, FAR2, FASN, FAT4, FBP1, FBXO44, FCGRT, FCHO1, FGF18, FGF21, FGF22, FGFBP1, FHL1, FHOD3, FITM1, FITM2, FKBP15, FKBP5, FMO2, FMO3, FMO5, FRY, FST, FXYD1, FYB2, GABARAPL1, GABRP, GAL3ST1, GALNT15, GAS6, GATA3, GATM, GCDH, GCNT4, GDAP1, GFRA1, GGACT, GHR, GJB1, GJB3, GJB4, GLT8D2, GLUL, GLYATL2, GNAL, GNG4, GPAM, GPC4, GPD1L, GPNMB, GPR155, GPR173, GPRC5D, GPRIN2, GRB14, GSN, GSPT2, GSTT2, GUCY1A1, HACD2, HACD3, HADH, HAL, HDAC11, HEPHL1, HES2, HNMT, HOXA5, HOXC8, HSD17B12, HSD17B13, HSD3B1, HSPB6, ICE2, ID4, IFT81, IGFBP1, IGIP, IL1R2, IL20RA, IL34, IL37, IL38, INHBB, IP6K2, IQCE, IQCK, IQGAP2, IQSEC1, IRAK2, IRX4, IRX6, ISLR, ITGA7, ITPKB, ITPR1, IZUMO4, JADE2, JPH1, JPH4, KANK2, KCNMB1, KDSR, KHK, KIT, KLF11, KLF15, KLHL22, KLHL24, KMT2C, KRT15, KRT18, KRT19, KRT25, KRT26, KRT27, KRT28, KRT31, KRT32, KRT33A, KRT34, KRT35, KRT40, KRT7, KRT72, KRT74, KRT75, KRT79, KRT8, KRT81, KRT82, KRT85, KRT86, KRTAP1-1, KRTAP10-8, KRTAP11-1, KRTAP12-2, KRTAP13-1, KRTAP3-1, KRTAP3-3, KRTAP4-7, KRTAP9-1, LAMA2, LAMB2, LARGE2, LCN2, LDAH, LGALS4, LGI1, LGR4, LHFPL5, LHX2, LIFR, LIN7B, LIPK, LIPM, LIX1, LMBRD2, LMOD1, LONRF1, LPAR2, LPIN2, LRRC17, LRRN2, LRRN4CL, LTF, LVRN, LY6G6D, LY75, LYSMD2, MACROH2A2, MAP1B, MAT1A, MBOAT2, MBOAT7, MBP, MCCC1, MCEE, MCF2L, MCFD2, MCRIP2, MCTP1, MEOX2, METTL27, MGLL, MGST1, MGST2, MIA, MITF, MLF1, MLLT3, MLPH, MMP7, MMUT, MOGAT2, MOGAT3, MOSPD1, MOSPD2, MOXD1, MPIG6B, MPZ, MST1, MT4, MTUS1, MUC15, MUCL1, MUSTN1, MYB, MYCN, MYH11, MYOC, MYOM1, NAA16, NAALADL2, NAMPT, NDRG4, NECAB3, NEUROD2, NFATC1, NFE2L3, NFIA, NFIB, NFIX, NGEF, NGFR, NIBAN1, NKAPL, NME4, NOVA1, NPNT, NPR3, NPTXR, NPY5R, NR1D1, NR3C1, NRGN, NTRK3, NUPR1, NUPR2, NXPE3, ODAD4, ORMDL3, OSR1, OSR2, OTOR, PADI3, PAK3, PARD3B, PATZ1, PCBD1, PCCA, PCCB, PCOLCE2, PDCD7, PDE1A, PDK2, PDK3, PDK4, PDZD2, PDZK1, PDZRN3, PEG3, PENK, PER1, PEX16, PGAP4, PGM5, PHGR1, PHYHD1, PHYHIP, PI16, PIERCE2, PIGR, PIGZ, PIK3C2G, PIK3IP1, PIK3R1, PKIB, PLA2G4B, PLA2G6, PLA2G7, PLA2R1, PLAC9, PLBD1, PLCB4, PLCE1, PLEKHF1, PLIN2, PLN, PLP1, PLPP4, PLPP6, PLSCR4, PLXDC2, PMM1, POLR3GL, PON3, POPDC3, POR, POSTN, PPARG, PPP1R1B, PPP1R36, PRDM8, PRLR, PROCA1, PRODH, PRPF40B, PRR15L, PSAPL1, PSPH, PTCH1, PTER, PTGIS, PTN, PTPRD, PTPRU, PXMP4, RADIL, RAMP1, RASD1, RASEF, RASSF9, RBL2, RBM24, RBPMS2, RDH16, REEP5, RETREG1, REV3L, RHBDD2, RHPN2, RIC3, RMDN3, RNASE4, RNF150, RNF157, RNF34, ROBO2, RORA, RORC, RPS6KA5, RRAGB, RXRA, RXRG, RYR2, S100A13, S100A3, SATB1, SCARB1, SCGB2A2, SCN4B, SCRN3, SCUBE2, SEC14L4, SEC14L6, SECISBP2L, SELENOP, SERPINB10, SESN1, SETMAR, SFMBT1, SFMBT2, SGK2, SGPL1, SGPP1, SH3BGR, SHISA2, SIRT3, SLC10A5, SLC15A1, SLC16A11, SLC19A3, SLC22A17, SLC22A31, SLC22A5, SLC25A20, SLC25A22, SLC25A33, SLC25A34, SLC26A7, SLC27A4, SLC29A1, SLC30A3, SLC34A2, SLC35D3, SLC35F3, SLC39A2, SLC40A1, SLC46A1, SLC6A15, SLC6A4, SLC7A8, SLC9A2, SLCO2B1, SLCO3A1, SMARCD3, SMIM5, SMPD1, SOAT1, SORBS2, SORBS3, SOX5, SPATA7, SPEF2, SPOCK2, SPP1, SPR, SPRY1, SPRY2, SRCIN1, SREBF1, SRM, SSPN, ST3GAL5, ST8SIA1, STARD5, STS, SULT1C4, SULT4A1, SUN2, SYBU, SYNE2, SYT1, TANC1, TCAIM, TCF12, TCHHL1, TDO2, TENM4, TET1, TEX264, TFAP2B, TGFBR3, THEM5, THRA, THRSP, TIPE1, TLCD1, TLN2, TLR5, TMBIM6, TMEM109, TMEM220, TMEM268, TMEM43, TMT1A, TNS1, TPD52L1, TPP2, TPPP, TRIM2, TRIM36, TSACC, TSC22D3, TTC39B, TTC7A, TTLL10, TUBA8, TXNIP, UNC93B1, URAD, USP2, UST, UTRN, VEGFD, VIPR1, VIPR2, VTCN1, WASF3, WFDC2, WIF1, XPC, ZBTB16, ZC3H6, ZDHHC1, ZDHHC9, ZFP36L2, ZMIZ2, ZNF140, ZNF22, ZNF362, ZNF395, ZNF438, ZNF608, ZNF609, ZNF667, ZNF8, ZNF853
Column: 41598_2022_17111_MOESM4_ESM.xlsx-DOWN_overlapacuteandchronic_M1-symbol; 41598_2022_17111_MOESM4_ESM.xlsx-DOWN_overlapacuteandchronic_M2-symbol; 41598_2022_17111_MOESM4_ESM.xlsx-DOWN_overlapacuteandchronic_M3-symbol; 41598_2022_17111_MOESM4_ESM.xlsx-DOWN_overlapacuteandchronic_M4-symbol
Caption: overlapping DEGs for both the acute (M1 and M2) and chronic stages (M3 and M**4**)  Supplementary Information 4

Genes (284): ABCE1, ABCF2, ABO, ACSL6, ADAM8, ADAMTS4, AGL, AGPAT1, AGPS, ALPL, ALYREF, ANO1, APRT, ARAF, ARHGEF39, ASF1B, ASPM, B3GLCT, BASP1, BIRC5, BUB1, BUB1B, BZW1, CALCRL, CASP3, CASP4, CBX2, CCL2, CCL8, CCNYL1, CCR1, CCT5, CD14, CD320, CD40, CD68, CD69, CDC20, CDCA8, CDKN3, CELF1, CHEK2, CHORDC1, CKAP2, CKS2, COL4A1, COL8A1, COMP, CORO2A, CRELD2, CSF3, CSF3R, CTPS1, CTSL, CXCL5, CYRIB, CYTIP, DAPK1, DBNL, DCTPP1, DDX3X, DESI2, DGAT1, DNAAF11, DNAJB11, DSEL, DTL, DUSP18, DUSP2, E2F8, ELF4, ENY2, EPSTI1, ERCC6L, ESCO2, ESPL1, EXTL3, FADS1, FADS2, FADS3, FARSA, FBL, FCGR3A, FCN1, FERMT1, FHL2, FKBP11, FLT4, FPGS, FXYD5, GINS2, GK, GPR68, GPX7, GRP, GYS1, H2AC6, HAS3, HCK, HJURP, HSPBP1, HSPD1, HSPE1, HYAL1, IDH3A, IGFBP4, IGFL1, IGSF3, IL33, IL6, INHBA, IQGAP3, IREB2, IRF4, ISG20L2, ISYNA1, JMJD6, KIF15, KIF22, KIF2C, KLHL11, KNL1, LAGE3, LDHA, LEO1, LGALS1, LIMS1, LMNB1, LMNB2, LOXL2, LPAR3, LPCAT1, LRRC45, LRRC59, LYN, MCM10, MCM2, MCMBP, ME3, MED28, MELK, MEX3D, MIB1, MIS18A, MIX23, MKI67, MME, MMP1, MMP19, MT-ND6, MTREX, MTRF1, NAA50, NACC2, NCAPG, NCAPH, NDC80, NGF, NIP7, NOLC1, NOP10, NOP56, NPM1, NPM3, NR4A1, NR4A3, NREP, NSD2, NTMT1, NUSAP1, NUTF2, ODC1, ORC1, PA2G4, PCSK5, PDE4B, PDIA4, PDPN, PILRA, PINX1, PKMYT1, PLEK, PNO1, POGLUT2, PPIL1, PPIL3, PPM1G, PPP1R18, PRMT3, PRSS35, PSRC1, PTAFR, PTPRR, PYCR1, PYGL, PYM1, RAB20, RAD51, RAN, RAP1B, RHOC, RNF126, RNF38, RPP21, RPS6KA1, RTCB, RUBCNL, RUVBL1, S100A5, SACK1A, SAP30, SAPCD2, SEC23A, SELE, SELL, SEPHS1, SERPINE1, SERTM1, SGO1, SHCBP1, SHISA5, SHMT2, SIX2, SLA, SLC17A9, SLC19A1, SLC26A6, SLC35D2, SLC35E3, SLC41A1, SLC4A7, SLC6A6, SMN2, SNAI1, SNX10, SOD2, SPC25, SRPX, SSRP1, STK10, STK39, STRA6, TACC3, TAX1BP3, TCP1, TFPI, TFPI2, TGM2, THBS2, TLR2, TMED7, TMEM100, TMEM126A, TMEM158, TMEM190, TMSB4X, TNF, TOP2A, TPD52, TPGS2, TPM3, TPX2, TRAF3, TROAP, TSPAN11, TSPAN17, TTK, TUBA1B, TWF2, UBE2C, UGDH, UHRF1, URB2, UTP4, VASP, VEGFA, VNN2, VPREB3, YKT6, ZC3H12A, ZNF185, ZNF296, ZNRD2, ZYG11B
Column: 41598_2022_17111_MOESM4_ESM.xlsx-UP_uniqueforacute_M1-symbol; 41598_2022_17111_MOESM4_ESM.xlsx-UP_uniqueforacute_M2-symbol
Caption: overlapping DEGs for both the acute (M1 and M2) and chronic stages (M3 and M**4**)  Supplementary Information 4

Genes (166): AIMP2, ALG14, AQP5, ARHGAP4, ARPC5L, ASMTL, ASRGL1, ATOX1, ATP6V0E1, ATP6V1B2, ATXN10, AVEN, B3GNT5, C6orf132, CA2, CACNG4, CALM1, CAMK2A, CAP1, CAPRIN2, CASP14, CCDC85C, CD24, CHI3L2, CKAP4, CKB, CNFN, COXFA4L2, CSTB, CTBP2, DEGS2, DHX32, DSC3, DSG1, EAF1, EFL1, EIF1AX, EIF2S1, EN1, ENDOD1, EPHB3, EPS8L2, ETV2, ETV3, FAM110A, FAM81A, FBXO45, FLVCR2, GLTP, GRHL3, GSTA1, GYG1, HABP4, HEBP2, HERC3, HSPB8, IFI27, IFNLR1, IL36A, IL36G, IRF7, ISG15, ITGA1, IVNS1ABP, JUP, KBTBD2, KCTD1, KLC3, KLHL18, KLK13, LPO, LRRC3B, LYPD3, MAP2, MAPK13, MARK4, METRNL, MIF, MRPS25, MSMO1, MXD1, MYL6, NAA15, NFKBIZ, NME1, NT5C2, OOEP, OTUB2, PACS1, PCSK1N, PERP, PEX11A, PGP, PIAS2, PKD2L1, PKP4, PLCD1, PLS3, PPP1R2, PPP2R5A, PRDX5, PRKAG2, PRSS27, PSORS1C2, PXK, RALGPS2, RASSF5, RBKS, RCOR1, RHOA, RHOD, RND3, SACK1B, SACK1G, SARS1, SCNN1B, SCNN1D, SEPTIN8, SERPINB13, SERPINB2, SERPINB5, SERPINB8, SEZ6, SHB, SLC25A25, SLC28A3, SLC30A1, SLC35C1, SLC35G2, SLC44A3, SLC52A3, SLC5A1, SLC6A14, SLURP1, SMOX, SORD, SPRYD7, SPTLC2, STARD10, STK38L, STRN, STX3, SUCO, SULT2B1, TENT5B, TGM1, TM4SF1, TMEM125, TMEM14A, TMEM54, TNFAIP1, TNNC1, TOR1AIP2, TRAF3IP2, TSLIG3A, TUBA1A, TUBG1, UBE2D3, UBE2M, UCHL3, VSIR, WDR47, WFDC5, YME1L1, ZDHHC13, ZDHHC21
Column: 41598_2022_17111_MOESM4_ESM.xlsx-UP_uniqueforchronic_M3-symbol; 41598_2022_17111_MOESM4_ESM.xlsx-UP_uniqueforchronic_M4-symbol
Caption: overlapping DEGs for both the acute (M1 and M2) and chronic stages (M3 and M**4**)  Supplementary Information 4

Genes (290): ABAT, ABCC5, ABHD12, ACSF2, ACVR2A, ADAM15, ADAT2, ADGB, ADGRL1, ADIPOR2, AKAP13, ALDH5A1, ALOXE3, AMN1, ANK3, ANO10, ANXA9, AP1AR, AQP9, ARHGAP24, ARHGAP32, ARRDC2, ASB11, ASH1L, ATG13, ATOSA, ATP6V1C2, BAZ2B, BCHE, BNIP3L, BSCL2, BTBD3, CACNA1D, CALCOCO1, CAPN5, CARD14, CASD1, CBS, CCDC77, CCDC85A, CD52, CDH4, CDKL5, CEP128, CFAP69, CHRNE, CKM, CLDN1, CLIP4, CLPX, CLYBL, CPM, CPQ, CRYAB, CSDC2, CTSF, CYP1A1, CYP2U1, D2HGDH, DACH1, DAPP1, DHRS7B, DIPK2A, DKK2, DLX5, DMAC2L, DNAJA4, DNASE1L2, DOP1B, DRC1, DTX2, EBF2, ECHDC2, EDN1, EEPD1, EFNA3, EGLN3, ELAC1, ELMOD3, ELOVL4, ELOVL7, ENGASE, ENKD1, EPB41L4B, EPHX1, EPHX3, EPS15L1, ERBB2, ETFRF1, EVC2, EXPH5, FAABTP, FAAH, FAH, FAM222A, FAM229B, FBP2, FBXL20, FBXL3, FBXO2, FBXO25, FDX1, FEZ1, FRMD3, FYCO1, GABBR1, GAN, GDPD3, GIGYF1, GINM1, GPD1, GPLD1, GRB7, HAUS5, HDAC10, HEY1, HIVEP1, HLF, ID2, IDE, IDNK, IL20RB, IQANK1, ISM1, ITGBL1, ITIH5, ITPR2, ITPRID2, JAG2, KANK4, KAT8, KCNMB4, KCTD4, KIF21A, KLHDC3, KLHL29, KRT23, KRT73, KRT84, LAPTM4B, LGALS3, LNX1, LONRF3, LRIG3, LRP5, LTBP4, LTC4S, LY6E, LYST, MAB21L4, MAOB, MAP1LC3A, MAPRE3, MATN2, MFAP4, MIMS2, MINDY1, MKS1, MLYCD, MORN4, MSRA, MYOZ1, MYSM1, MYZAP, N4BP2L1, NAB2, NOD2, NOP53, NOS1AP, NOXA1, NPY1R, NTRK2, NUDT6, OCLN, OSBPL1A, PACSIN1, PAIP2B, PALD1, PALM, PAQR3, PCK2, PCSK4, PDE4DIP, PDE9A, PDGFRL, PDLIM2, PEX3, PGRMC2, PHTF1, PIGS, PIGV, PLEKHA6, PLEKHA7, PNPLA2, POF1B, PPM1K, PPT2, PRSS8, PTDSS1, PYGB, RAB30, RABEP2, RALGPS1, RASGEF1B, RBM47, RETREG2, RFTN2, RHBG, RRAGD, RTN3, RUSC2, SACK1D, SALL2, SARAF, SARDH, SASH1, SDR16C5, SEMA6A, SERPINA1, SERPINB7, SETBP1, SH2D4A, SLC12A7, SLC16A14, SLC2A4, SLC37A2, SLC6A1, SLC6A20, SLC9A9, SLF1, SMIM19, SORBS1, SPART, SPINK6, SPINT2, SPSB2, SPSB3, SRGAP3, ST3GAL6, STAT5A, STX19, SUSD2, SYNM, TARS3, TATDN1, TAX1BP1, TCAP, TCEA2, TCP11L2, TCTA, TCTN2, TELO2, TGM5, THNSL2, THYN1, TIMP3, TIMP4, TLCD5, TLE2, TMEM102, TMEM117, TMEM164, TMEM205, TMEM229B, TMEM42, TMEM45A, TSGA10, TSPYL4, TTC38, TUFT1, UCHL1, ULK1, UNC13D, UNC5B, UPK3B, URGCP, UVRAG, VAMP2, VPS13D, VPS26C, XG, ZKSCAN8, ZNF202, ZNF32, ZNF613, ZNF618, ZNF652, ZNF70, ZNF771, ZRANB1
Column: 41598_2022_17111_MOESM4_ESM.xlsx-DOWN_uniqueforacute_M1-symbol; 41598_2022_17111_MOESM4_ESM.xlsx-DOWN_uniqueforacute_M2-symbol
Caption: overlapping DEGs for both the acute (M1 and M2) and chronic stages (M3 and M**4**)  Supplementary Information 4

Genes (181): ABCA6, ACKR1, ACSS1, ACTG2, ACY1, ADAMTSL4, ADD3, AKAP8L, ALDH1L2, ALMS1, ANGPT2, ANGPTL1, ANKRD27, ANO3, APOA1, ARHGAP10, ARHGEF25, ARHGEF28, ARSK, ATF3, ATP11C, BMX, BRD3, C4BPA, CA4, CBLN2, CBX6, CBY1, CCDC191, CCDC9B, CCSER1, CD200, CDCA7L, CDR2, CEP85L, CHPT1, CLDN5, CLU, CMYA5, CPED1, CPNE8, CRAT, CRIM1, CSPG4, CYFIP2, CYP26B1, CYP27A1, DIRAS3, DNAJC6, DPYSL2, DYNLRB2, DYRK1B, DZIP1L, EFCAB7, EFNA4, ERMP1, EYA1, FAM13C, FAM228B, FGF10, FGF13, FGF2, FGL1, FIBIN, FLNC, GCNT1, GK5, GNE, GNPTAB, GOLGA7B, GRIA3, GSTT1, HOXA7, HSD17B11, HSPB2, HSPB7, IRAK1BP1, ISOC1, ITGB3, JDP2, KCTD6, KIF27, KLHL26, LCAT, LDOC1, LFNG, LNPEP, LRATD2, LZTS2, MALT1, MAOA, MARVELD3, MEDAG, MERTK, MFAP5, MSANTD2, MTHFR, MYLK, MZF1, NEDD4L, NEK6, NEK7, NKIRAS1, NOSTRIN, NPAT, NPDC1, NUDT12, OTX1, PCDH18, PCNX4, PDE4A, PDE6D, PDLIM3, PDLIM4, PHF1, PHLDB1, PKN1, PLA2G2F, PLCXD3, PLTP, PMP22, POGZ, PPARGC1A, PPP1R14A, PRG4, PRKAB1, PRKAR1B, PRPSAP1, PTCH2, PTGDS, RAB15, RAB27A, RBM38, RBP4, RILP, ROGDI, RRAD, RTL5, S1PR1, SENP7, SEPTIN6, SERPINE2, SERPING1, SHROOM1, SLC16A7, SLC1A3, SLC25A23, SLC43A1, SLC60A1, SMARCD1, SMARCD2, SNAPC4, SOD3, SP140L, SPTBN1, SRD5A3, ST7L, SYNE1, TACC1, TBXA2R, TCAF1, TCF7L2, TJAP1, TMCC3, TMEM107, TMEM200B, TMEM260, TMOD2, TRIM65, TSKU, TTC28, UGT1A1, USP28, VRK3, WDR59, ZEB2, ZMYM4, ZNF263, ZNF318, ZNF624, ZNF784
Column: 41598_2022_17111_MOESM4_ESM.xlsx-DOWN_uniqueforchronic_M3-symbol; 41598_2022_17111_MOESM4_ESM.xlsx-DOWN_uniqueforchronic_M4-symbol
Caption: overlapping DEGs for both the acute (M1 and M2) and chronic stages (M3 and M**4**)  Supplementary Information 4

Genes (23): BUB1, BUB3, CDC20, CDK1, CDK2, CDK4, CHEK1, CHEK2, E2F4, HDAC1, MCM2, MCM3, MCM4, MCM5, MCM6, MCM7, ORC1, ORC5, PCNA, PLK1, SMAD2, TFDP1, TGFBI
Column: 41598_2022_17111_MOESM3_ESM.xlsx-M2_Cellcycle-Gene_abbreviation
Caption: M2 stages (Supplementary file 2). No GO terms were under-represented. With regards to the M**3**  Supplementary Information 3

Paper: PMC9388621 (part 4 of 5)
